Source: Rummagene, which extracts columns of genes from supplementary tables. Genes are given as human symbols even where the study used another organism, and not in the table's order.

Genes (11): IPO4, KPNB1, IPO5, IPO9, IPO13, IPO7, XPOT, XPO1, IPO8, IPO11, XPO5
Column: cells-13-01855.nxml-Table_4-Gene

Paper: PMC11592671
